Gene lists read by software from the paper's tables and supplementary files (Rummagene). Names were converted to human gene symbols, whatever the organism studied; row order is not kept.

Genes (7): CCL17 CCL8 CXCL13 CXCL2 IRF4 MRC1 NOS2
Column: 12885_2024_12473_MOESM4_ESM.docx-0-Gene

Genes (6): IL10 IL13 IL2 IL4 IL5 IL6
Column: 12885_2024_12473_MOESM6_ESM.docx-0-Th1_Th2_Cytokines

Paper: PMC11221169
